Source: Rummagene, which extracts columns of genes from supplementary tables. Genes are given as human symbols even where the study used another organism, and not in the table's order.

Genes (6): MC4R ALOX5 NCR2 BSN PCSK1 PHF3
Column: 41525_2023_Article_376.nxml--Gene
Caption: Supplementary Figure 1. We identified two genes associated with BMI with exome-wide significance (Table **3**)  REGENIE linear regression for UKBB onlyBSNMC4RPCSK1PHF3ALOX5NCR2

Paper: PMC10590409
